Paper: PMC6399349
Gene lists read by software from the paper's tables and supplementary files (Rummagene). Names were converted to human gene symbols, whatever the organism studied; row order is not kept.

Column: 41467_2019_8823_MOESM5_ESM.xlsx-IL6_JAK_STAT3_plot_WT_vs_R206H-Core_enrichment_genes
Caption: Ntv-a;p53fl/fl mice were cultured in vitro as neurospheres and infected with ACVR1 WT, ACVR1 R**2**  Supplementary Data 2
Genes (25): TYK2 MAP3K8 IL3RA HMOX1 CBL IFNGR2 SOCS3 IL7 STAT1 TNFRSF1A MYD88 STAT3 A2M CD14 ITGB3 IL15RA CD44 CRLF2 IL1R1 FAS OSMR PIM1 TNFRSF21 IRF1 CSF1

Column: 41467_2019_8823_MOESM5_ESM.xlsx-EMT_plot_WT_vs_R206H-Core_enrichment_genes
Caption: Ntv-a;p53fl/fl mice were cultured in vitro as neurospheres and infected with ACVR1 WT, ACVR1 R**2**  Supplementary Data 2
Genes (81): PLAUR TNC COL8A2 COL5A1 CDH2 FLNA COL11A1 COL1A1 AREG GADD45A DAB2 ITGB1 CD44 GAS1 TGFBR3 PVR QSOX1 EMP3 LAMC2 BMP1 SGCD GADD45B LAMC1 SLIT2 SERPINE1 FBN2 THBS1 SAT1 ITGAV ACTA2 TIMP1 SFRP4 VIM MMP2 CADM1 PLOD2 FBLN1 FUCA1 IGFBP2 WNT5A FAS SERPINH1 TNFRSF12A MGP SPP1 COL5A3 ITGB3 PTHLH EDIL3 SDC1 INHBA CDH6 COL7A1 ENO2 NNMT ECM1 POSTN ID2 SERPINE2 PLOD3 SNTB1 CALD1 EFEMP2 VCAN IGFBP3 GEM TPM1 MCM7 COL5A2 NOTCH2 LOXL1 APLP1 VEGFC PCOLCE ELN SNAI2 LAMA2 LAMA3 SLIT3 GPC1 GREM1

Column: 41467_2019_8823_MOESM5_ESM.xlsx-IL6_JAK_STAT3_plot_AK_vs_RK-Core_enrichment_genes
Caption: Ntv-a;p53fl/fl mice were cultured in vitro as neurospheres and infected with ACVR1 WT, ACVR1 R**2**  Supplementary Data 2
Genes (39): ACVR1B CD36 TNFRSF1A TNFRSF21 MYD88 HAX1 IL1R1 CSF1 CXCL1 STAT1 IL17RA ITGB3 IRF9 STAM2 CRLF2 STAT3 TGFB1 IL12RB1 IL1R2 SOCS1 IL7 FAS PF4 PDGFC SOCS3 IL10RB IL6ST A2M IFNGR1 CD44 CD9 JUN IL3RA IL13RA1 CD38 STAT2 TNFRSF12A ACVRL1 TYK2

Column: 41467_2019_8823_MOESM5_ESM.xlsx-EMT_plot_AK_vs_RK-Core_enrichment_genes
Caption: Ntv-a;p53fl/fl mice were cultured in vitro as neurospheres and infected with ACVR1 WT, ACVR1 R**2**  Supplementary Data 2
Genes (65): LAMA2 PLOD2 CDH6 COL5A1 LOXL1 SGCB SNTB1 ECM1 RGS4 TNC ACTA2 COL7A1 COL6A2 BGN ITGB3 COL5A2 ITGB1 ENO2 SNAI2 PTX3 EFEMP2 SDC4 FMOD CD44 IGFBP3 VIM COL1A2 EMP3 FBLN5 SERPINH1 TGM2 POSTN VEGFC SPARC INHBA FAS SAT1 COL12A1 APLP1 PCOLCE FN1 CADM1 PMP22 SLC6A8 COL5A3 COL1A1 THBS1 FSTL1 ITGA2 CDH2 LOX FGF2 SLIT3 MSX1 LAMA3 DPYSL3 TIMP3 OXTR VEGFA SFRP4 ID2 TIMP1 GADD45B TNFRSF12A PRRX1
